Paper: PMC9406965
Source: Rummagene, which extracts columns of genes from supplementary tables. Genes are given as human symbols even where the study used another organism, and not in the table's order.

Column: diagnostics-12-01917.nxml--Gene
Caption: and were possessed by the six PDA-affected members who underwent WES, as given in **Table 2**  Nonsynonymous variations located in the candidate genes for congenital cardiovascular anomaly identified by whole-exome sequencing and bioinformatics analysisZNF644KCNT2KLF7ASXL2ZMAT3ANK2SYNE1TGFBR1RBM20EGR2ZBTB1SOX18
Genes (12): ANK2, ASXL2, EGR2, KCNT2, KLF7, RBM20, SOX18, SYNE1, TGFBR1, ZBTB1, ZMAT3, ZNF644
